Gene lists read by software from the paper's tables and supplementary files (Rummagene). Names were converted to human gene symbols, whatever the organism studied; row order is not kept.

Genes (171): ZCCHC12, ANXA3, KIR3DL1, FCGR3B, ASIP, MRC1, COLQ, EXOC1L, L1TD1, PGA5, SHD, CXCL6, GPM6B, CXCL8, CCN2, MMP9, EHF, NDRG2, TPBG, SERPINE1, KRT5, TGM3, APBB2, ELOVL4, CTTNBP2, THEMIS, DKKL1, KCNG1, COL19A1, AVPR2, TSPAN15, C1QB, TNFRSF21, CPNE5, PAQR4, TARP, GCSAML, TAS1R3, HTR7, KIR2DL4, ME1, CRIP3, CLEC10A, APOC2, DSP, PKIB, C19orf33, CD19, C1QA, MXRA8, SLC45A3, NRG1, FANK1, REG4, CA4, GATA1, NTN4, C1QC, CPA5, IL23R, DEPTOR, AKAP6, CLEC5A, C4BPA, BTNL3, RTKN2, BAALC, IL4, RASSF6, HACD1, CD248, MS4A1, GPR17, NEFL, HDC, SLC26A4, GATA2, BNC2, DUSP4, ALDH1A1, SCT, TMEM132C, FXYD6, RHEX, ICAM4, PGA4, GSTA4, CXCL1, NTM, PRSS35, MME, VMO1, S1PR3, TPSAB1, CLC, C2, LIM2, VPREB3, XCR1, LRRC26, CYP1B1, FOXP3, H3C7, CHI3L1, SLC16A4, GSC, ITPKA, TPM2, ARL14, NTNG1, NRCAM, H4C4, TMEM171, CPA3, CYP27B1, TCN1, KLHL14, LGALS9B, MYMX, CD1E, SPACA3, TRIM16, DBNDD1, SCARA5, RAMP1, SFRP5, KCNA5, ROR2, SLC4A10, COX6A2, ABCC6, FHIT, CD200R1L, PMCH, IL5, RXFP2, OGN, SEMA3G, SLC2A5, MT3, PCDH12, PTPRS, BOLL, MS4A2, TRIM64B, MERTK, MRAS, CTLA4, CKB, WNT16, PRDM16, NFILZ, PPM1N, PI3, TEX101, CFAP97D2, TRIM54, CD207, PCDHGA12, IGLL5, ZMAT4, STEAP1B, TDRD9, APOD, MS4A3, TUBB3, ACTG2, CCL8, JSRP1, THAP10, LYPD2
Column: Table2.xlsx-Table_Generation-HDC

Genes (12): CCL23, TMIGD3, ALOX15, SIGLEC8, PRSS41, CEBPE, MYCT1, SEMG1, ADORA3, THBS4, PRSS33, LRRC17
Column: Table2.xlsx-Eosinopihls-Gene

Genes (73): MARK3, PRKCZ, GAPT, LIMS3, MARCKSL1, IL34, CAMK1, HES1, RNASE3, PRSS41, PPP1R1B, PYROXD2, SLC16A14, PDE4D, GATA1, OLIG2, ARHGEF33, THBS4, LGALS12, KHDRBS3, ALOX15, FRRS1, RPS6KA2, ZBTB42, SIGLEC8, TMIGD3, CHST13, TNNT1, NAA80, IDO1, ASB2, FAM170B, PIP5K1B, TRPC6, VLDLR, GADD45G, PRSS33, TWIST2, CEBPE, HAS1, SLC29A1, ADORA3, CFAP276, LRRC17, F8A2, CYSLTR2, KCNJ8, GSTM4, MYCT1, HES6, PNMA6A, SVOPL, FHL3, TMEM273, VSTM1, AVP, HES4, PPP2R5B, CCL4L2, MGAT4B, TFF3, EPX, CAT, PPDPF, LYPD1, SEMG1, ECHDC3, FOXI1, AOC1, DIXDC1, CCL23, SMIM1, F8A3
Column: Table2.xlsx-Eosinopihls-Gene_1

Genes (41): CLC, CXCL6, CPA3, TMIGD3, ADORA3, C4BPA, MS4A3, GCSAML, ANXA3, IL4, TCN1, HDC, MS4A2, CXCL1, CD200R1L, SIGLEC8, TEX101, MMP9, CHI3L1, PRSS33, TRIM64B, ALOX15, PRSS41, CEBPE, MME, BTNL3, MYCT1, GATA1, LRRC17, SEMG1, SLC45A3, GATA2, CCL23, PI3, RHEX, THBS4, CXCL8, TPSAB1, TGM3, FCGR3B, CA4
Column: Table2.xlsx-BIomarker_Scores_of_Immune_Cell-Granulocytes

Genes (30): CKB, C1QA, MERTK, VMO1, PGA5, RXFP2, TDRD9, NRG1, LYPD2, PCDH12, S1PR3, CYP1B1, PGA4, CCL8, GSTA4, C1QB, CTTNBP2, ICAM4, FXYD6, C1QC, L1TD1, PPM1N, MRAS, ALDH1A1, PAQR4, AVPR2, C2, CLEC5A, THAP10, ABCC6
Column: Table2.xlsx-BIomarker_Scores_of_Immune_Cell-Monocytes

Genes (25): TPM2, EHF, SCT, ASIP, KCNA5, PTPRS, CLEC10A, CRIP3, CD207, NDRG2, KRT5, GPM6B, HTR7, DEPTOR, MYMX, XCR1, C19orf33, MRC1, PKIB, SHD, SCARA5, LRRC26, NTM, CD1E, TNFRSF21
Column: Table2.xlsx-BIomarker_Scores_of_Immune_Cell-Dendritic_Cells

Genes (12): SERPINE1, COX6A2, NFILZ, RAMP1, LGALS9B, EXOC1L, APOC2, KIR2DL4, ZMAT4, PRDM16, TRIM54, BAALC
Column: Table2.xlsx-BIomarker_Scores_of_Immune_Cell-NK_Cells

Genes (32): CD19, CPNE5, CCN2, DKKL1, DSP, NTNG1, PCDHGA12, SPACA3, KLHL14, COL19A1, TUBB3, GPR17, SLC2A5, IGLL5, ARL14, APOD, DBNDD1, SLC16A4, STEAP1B, SLC26A4, APBB2, MS4A1, VPREB3, TAS1R3, KCNG1, JSRP1, H4C4, AKAP6, WNT16, H3C7, RASSF6, IL5
Column: Table2.xlsx-BIomarker_Scores_of_Immune_Cell-B-Cells

Genes (44): DUSP4, CD248, SLC4A10, CTLA4, CFAP97D2, ROR2, TPBG, SEMA3G, TRIM16, TARP, TSPAN15, NEFL, ME1, SFRP5, COLQ, FHIT, OGN, ITPKA, LIM2, BNC2, ZCCHC12, IL23R, HACD1, NTN4, CYP27B1, TMEM171, FOXP3, MT3, ELOVL4, NRCAM, KIR3DL1, FANK1, CPA5, THEMIS, PMCH, MXRA8, REG4, PRSS35, TMEM132C, BOLL, RTKN2, GSC, ADAM23, ACTG2
Column: Table2.xlsx-BIomarker_Scores_of_Immune_Cell-T-Cells

Genes (20): HLA-DRB1, POLR1G, CLEC4C, CD8A, ITGAM, HLA-DRA, NRP1, HLA-DRB4, IGHMBP2, CD8B2, HLA-DRB5, CD3G, IL3RA, HLA-DRB3, MS4A1, CD4, CD8B, CD3D, CD3E, CD27
Column: Table3.xlsx-Sheet1-Unnamed_3

Paper: PMC11228317 (part 2 of 2)
